Gene lists read by software from the paper's tables and supplementary files (Rummagene). Names were converted to human gene symbols, whatever the organism studied; row order is not kept.

Genes (18): ABHD13, ACVR2A, AP3B1, APC, BRAF, C8orf48, ELFN1, FBXO48, FGG, GUF1, KRAS, MKRN3, MVK, PIK3CA, POU3F2, RNF43, TP53, ZBTB18
Column: 12885_2020_Article_7507.nxml--Gene_refGene; 12885_2020_7507_MOESM1_ESM.csv--Gene_refGene
Caption: construct the model that could classify LCC and RCC patients, the AUC scores of **1**  Information on 30 mutation featuresBRAFKRASAPCTP53LUZP6;MTPNPIK3CAAP3B1MKRN3LOC102724297ZBTB18ELFN1MVKTET2-AS1C8orf48RNF43FBXO48FGGACVR2AABHD13GUF1POU3F2

Paper: PMC7574488
